Gene lists read by software from the paper's tables and supplementary files (Rummagene). Names were converted to human gene symbols, whatever the organism studied; row order is not kept.

Genes (8): CC2D1A DEPDC5 FOXO3 FOXO6 GNAQ MLST8 PHLPP2 RICTOR
Column: EPI-60-1091.nxml--GeneID
Caption: of 54 mTOR pathway–related genes. We obtained a mean coverage ranging from 76× to **1**  Top 10 differentially promoter or gene body methylated mTOR pathway–related genesFOXO6GNAQCC2D1AFOXO3MLST8RICTORPHLPP2DEPDC5PHLPP1PDPK1TSC2CNTNAP2RPTOR

Genes (50): AKT1 AKT1S1 AKT3 BAD BCL2 BCL2L1 CC2D1A CCND2 CDKN1A CDKN1B DEPDC5 DEPTOR EIF4E EIF4EBP1 EZH2 FGFR3 FOXO1 FOXO3 FOXO4 FOXO6 GNAQ GSK3B HRAS IKBKB IKBKG KRAS MAPKAP1 MDM2 MLST8 MTOR MYC MYCN NFKB1 NFKBIA PDPK1 PHF20 PHLPP1 PHLPP2 PIK3CA PIK3R2 PLK1 PTEN RBL2 RHEB RICTOR RPS6 RPTOR STRADA TSC1 TSC2
Column: EPI-60-1091-s002.docx-1-Gene
Caption: further analysis. All external data sources used for methylation analysis are summarized in Table **S1**  Click here for additional data file

Paper: PMC6635741
